Paper: PMC11734487
Gene lists read by software from the paper's tables and supplementary files (Rummagene). Names were converted to human gene symbols, whatever the organism studied; row order is not kept.

Column: 12891_2025_Article_8289.nxml-Table_2-Gene; 12891_2025_8289_MOESM1_ESM.xlsx-Sheet1-Table_S1_Primers_used_in_this_study
Genes (9): ACTA1 ATL1 DMD FKRP KLHL40 LAMA2 LMNA MSTO1 RYR1
